Paper: PMC10988035
Source: Rummagene, which extracts columns of genes from supplementary tables. Genes are given as human symbols even where the study used another organism, and not in the table's order.

Column: mmc2.xlsx-Supplementary_Table_1-Unnamed_1
Genes (10): F12 F8 ATP5PF F5 F3 F2 F10 F7 F9 F11
